Source: Rummagene, which extracts columns of genes from supplementary tables. Genes are given as human symbols even where the study used another organism, and not in the table's order.

Genes (18): ADAM23, ANTXR1, CCL5, CPA6, FILIP1, GFRA4, KCNQ3, KIT, LYG2, MME, NRXN1, PDZD2, PRKDC, SDK1, SYN3, TMEM141, XKR4, ZBTB16
Column: srep04299-s2.xls-NC_vs_MD-gene_name
Caption: Supplementary InformationSupplementary Table S4

Genes (20): ALOX5, ARFGEF3, ATP6V1C2, BCL11B, BMPER, CCL5, CRCP, CTNND2, FERMT1, GRID1, HACD4, HPS5, IFNAR2, MCM8, NRXN1, SPRTN, TMEM167A, TMEM268, VDAC1, VIPR1
Column: srep04299-s2.xls-NC_vs_SV-gene_name
Caption: Supplementary InformationSupplementary Table S4

Genes (6): ANO6, FBLN1, MEAK7, RUNX1, STRN3, SYN3
Column: srep04299-s2.xls-MD_vs_SV-gene_name
Caption: Supplementary InformationSupplementary Table S4

Genes (17): AOAH, COL22A1, ETV1, FABP3, GRIN2A, ITGA9, KCNC1, LARP6, LRMDA, PLEKHA7, PTPRZ1, SKAP2, SLC2A9, SPI1, TRPM3, TSPAN12, TXNL4B
Column: srep04299-s1.xls-NC_vs_MD-gene_name
Caption: Supplementary InformationSupplementary Table S3

Paper: PMC3944351
